Source: Rummagene, which extracts columns of genes from supplementary tables. Genes are given as human symbols even where the study used another organism, and not in the table's order.

Genes (88): MAPK15, BRSK2, ZAP70, HIPK1, MAPKAPK3, MARK4, MAPKAPK5, PIM1, HIPK3, IRAK4, MAP3K1, SIK2, MAPK9, PKD1, PAK6, CAMK1, DYRK2, SIK3, HIPK2, CSK, SGK1, PAK5, STK3, CHEK2, MAP2K2, MAPK3, RPS6KA1, BTK, RPS6KB1, MKNK1, MAPK10, WNK1, CLK2, MELK, INSR, DAPK1, PTK6, PHKA2, RIPK2, YES1, RPS6KA3, STK26, SYK, OSR1, TBK1, MAP3K9, INSRR, CHEK1, TESK1, IRAK1, MAP3K5, MINK1, MARK2, DYRK1A, PDK1, STK33, MARK3, MAPK1, TTBK1, TTK, PIM2, PLK1, GCK, NEK6, STK11, MKNK2, STK24, DYRK3, JAK2, SRPK1, MARK1, NUAK1, RPS6KA5, PAK4, BRSK1, TLK1, EIF2AK3, MAPK8, ERBB4, MAP2K6, PKN2, TEK, TSSK1B, MAP2K1, PAK2, PIM3, MAP3K11, DDR2
Column: mmc2.xlsx-Sheet1-A
Caption: kinases that exhibited less than 25% activity in the presence of 1 μM NU6300 (**Table S3**)  Table S3. NCL-0006300 Protein Kinase Selectivity. Related to Figure 4

Genes (28): RPS6KA1, MAP3K5, TTK, MAP3K9, INSR, PAK5, STK26, CLK2, PKN2, JAK2, MARK4, CHEK1, SIK2, BTK, PAK4, PDK1, TSSK1B, IRAK1, MAPK15, INSRR, CHEK2, TBK1, YES1, NUAK1, MAPK10, MARK1, MAP3K11, STK3
Column: mmc2.xlsx-Sheet1-B
Caption: kinases that exhibited less than 25% activity in the presence of 1 μM NU6300 (**Table S3**)  Table S3. NCL-0006300 Protein Kinase Selectivity. Related to Figure 4

Paper: PMC4579270
